Paper: PMC10825166
Gene lists read by software from the paper's tables and supplementary files (Rummagene). Names were converted to human gene symbols, whatever the organism studied; row order is not kept.

Column: 41467_2024_44910_MOESM1_ESM.pdf-3-Target_protein
Genes (12): CCR6 CD8A CD38 CD28 CD27 CD4 B3GAT1 KLRG1 CCR7 CXCR6 IL7R ITGAE
